Paper: PMC8046804 (part 6 of 8)
Gene lists read by software from the paper's tables and supplementary files (Rummagene). Names were converted to human gene symbols, whatever the organism studied; row order is not kept.

Column: 41467_2021_22478_MOESM11_ESM.xlsx-Del_Asian-TCGA-Unnamed_21
Caption: by DNA copy-number alterations at focal level were the amplifications of ERBB2 (17q17q12), WHSC1L1 (**8**)  Supplementary Data 8
Genes (155): ZNF511, TIAL1, PRLHR, KNDC1, PLEKHS1, HTRA1, DHX32, GRK5, ITPRIP, FAM53B, PDCD4, PLEKHA1, SFR1, LRRC27, FUOM, OAT, PNLIPRP3, DOCK1, COL17A1, VENTX, GSTO1, GFRA1, PRAP1, SMNDC1, CCDC172, RBM20, TCERG1L, CTBP2, SORCS3, MGMT, INPP5A, CCDC186, VTI1A, PNLIP, ADAM12, TCF7L2, DCLRE1A, ACADSB, ADAM8, TEX36, AFAP1L2, MTG1, CACUL1, NANOS1, BAG3, MKI67, ADD3, FGFR2, NRAP, TACC2, SPMIP5, BCCIP, ABLIM1, HMX3, CUZD1, ZDHHC6, PSTK, PNLIPRP2, ABRAXAS2, CFAP58, SLK, FAM24B, CASP7, DPYSL4, VAX1, ECHS1, DMBT1, EIF3A, CFAP43, GPAM, FAM204A, ACSL5, NKX6-2, ARMS2, PLPP4, HSPA12A, ADRA2A, TECTB, UTF1, BBIP1, IKZF5, BUB3, EDRF1, BTBD16, INPP5F, RAB11FIP2, PAOX, PWWP2B, ENO4, NSMCE4A, NKX1-2, ZRANB1, PTPRE, C10orf88, SYCE1, XPNPEP1, PNLIPRP1, MXI1, C10orf120, TUBGCP2, EBF3, EMX2, JAKMIP3, DUX4, TRUB1, FRG2B, KCNK18, FHIP2A, CHST15, CALY, PPP2R2D, LHPP, ATE1, FANK1, TDRD1, CFAP46, MMP21, NPS, SORCS1, SHTN1, ATRNL1, MCMBP, HMX2, CYP2E1, STN1, STK32C, INSYN2A, WDR11, CPXM2, EEF1AKMT2, HABP2, C10orf90, NHLRC2, GLRX3, SLC18A2, SHOC2, DUSP5, PDZD8, BNIP3, FOXI2, SPRN, SMC3, ADRB1, VWA2, CLRN3, SEC23IP, PRDX3, FAM24A, ADGRA1, SFXN4, RGS10, DENND10, GSTO2, UROS, GPR26

Column: 41467_2021_22478_MOESM11_ESM.xlsx-Del_Asian-TCGA-Unnamed_22
Caption: by DNA copy-number alterations at focal level were the amplifications of ERBB2 (17q17q12), WHSC1L1 (**8**)  Supplementary Data 8
Genes (709): CAND1, ADGRD1, TSPAN31, ZNF605, TMT1A, SART3, ITGB7, PRDM4, ESPL1, HOXC4, HCFC2, HOXC13, GLIPR1, SAXO6, UNC119B, PLXNC1, PLEKHG7, CIT, SBNO1, NCKAP1L, UQCC6, H1-7, ATP5F1B, AVIL, DCN, DDX55, THAP2, HPD, TARBP2, ULK1, ARL1, IL26, KIF21A, PWP1, NAP1L1, ZDHHC17, SVOP, BCL7A, SP1, MRPL42, ANKRD52, CRADD, EIF2B1, APPL2, OR6C68, COQ10A, BLOC1S1, SLC41A2, TBK1, PPP1CC, ALDH2, SNRPF, GATC, CORO1C, ERP29, RAB21, SMUG1, PRR13, SLC17A8, MARCHF9, LGR5, POC1B-GALNT4, IGFBP6, ORAI1, LIN7A, ENDOU, PLBD2, CABP1, EEF1AKMT3, DIABLO, LLPH, LARP4, TESC, TIMELESS, ERBB3, GAS2L3, PYM1, ANAPC5, DDX23, GCN1, VPS29, SRGAP1, OR6C75, RAP1B, RAD9B, OR8S1, SLC5A8, CAMKK2, DGKA, ZNF268, APOF, LYLDT1, UNG, TMBIM6, P2RX4, RARG, INHBE, YAF2, SENP1, CSRP2, COX6A1, ADCY6, NDUFA12, ABTB3, SLC38A4, CBX5, ZNF140, C1QL4, GNS, IKZF4, TMTC2, RNF10, DBX2, PPM1H, CMKLR1, KRT8, TWF1, CS, RIC8B, HSPB8, ZC3H10, CAPS2, GLT8D2, SDR9C7, GXYLT1, SLC61A1, CCNT1, SH2B3, ACTR6, MED13L, OR6C70, SCN8A, RPS26, IL22, HMGA2, CUX2, SSH1, CDK2, POC1B, OR6C2, TMPO, DRC2, PRIM1, TAOK3, NT5DC3, PRKAG1, CALCOCO1, SPRING1, ATP23, KRT18, KRT5, CHST11, KRT85, TMT1B, CCDC184, WIF1, MAPKAPK5, AVPR1A, AQP2, RAB35, KRT73, NEMP1, ABCD2, OSBPL8, LRIG3, BBS10, TBX3, CNTN1, DCD, GLS2, STAC3, CNPY2, RFC5, TUBA1C, CCDC60, ANO4, SHMT2, TSPAN8, KRT78, NUP107, ZC3H11D, MYF6, BRI3BP, ATP2B1, HDAC7, SCARB1, FICD, ZCRB1, MLXIP, RPL6, GALNT4, PAN2, CCER1, MIP, CDK17, OASL, PTPRQ, RND1, CYP27B1, SLC39A5, PTPRR, SPIC, IKBIP, ITGA5, KERA, TBX5, KRT84, POU6F1, KRT82, RBM19, NTN4, SLC25A3, SMAGP, FBRSL1, OR6C3, CHFR, C12orf75, KIF5A, RLIG1, GLIPR1L2, NAV3, GALNT6, SIRT4, SMARCD1, PPHLN1, UBE3B, MSI1, KRT1, RNFT2, KRT6B, HIGD1C, DDX54, CD63, HOXC12, ELK3, ATF7, ALG10, FAM216A, CSRNP2, OTOGL, DAZAP2, MMP17, BRAP, ARF3, TMEM132C, LUM, PIWIL1, METAP2, HNF1A, KNTC1, OR6C76, ANAPC7, USP30, TCTN1, GTSF1, RNF34, DYRK2, LMBR1L, MYF5, SMARCC2, AQP5, TMEM106C, BEST3, TAFA2, SLC15A4, KRT77, CFAP251, FKBP11, CSAD, KCTD10, GPN3, KRT72, ASCL4, NOPCHAP1, VPS33A, KRT3, C12orf43, HVCN1, PRICKLE1, TMED2, TMEM233, WNT10B, RNF41, VEZT, TPH2, FAM222A, GNPTAB, SNRNP35, RDH16, PHLDA1, PITPNM2, RPL41, ACADS, RASSF3, MAP1LC3B2, NPFF, PA2G4, PEBP1, CACNB3, ADAMTS20, ACAD10, RACGAP1, KRT81, BICDL1, KRT6C, RHEBL1, NAA25, DDX51, ATP6V0A2, RPLP0, KDM2B, ANKRD13A, FAIM2, KRT6A, ATXN7L3B, SUDS3, PXN, NFE2, SLC35E3, TMBIM4, XPOT, FMNL3, NTS, KRT7, HSD17B6, DDIT3, SLC4A8, LYZ, POP5, KRT80, MYO1H, CPM, PHETA1, TFCP2, RFLNA, TMEM120B, SRRM4, AAAS, ITGA7, LTA4H, P2RX7, PUS7L, TMEM263, FOXN4, NUDT4B, IGF1, MSRB3, LIMA1, HCAR3, PSMD9, EID3, BCDIN3D, CEP83, KRT79, KSR2, ANKRD33, NR1H4, COXFA4L2, ANO6, ZBTB39, PMEL, DHX37, NCKAP5L, CLIP1, ALX1, RASAL1, ACKR5, HAL, KRT2, TMEM132D, C12orf56, METTL1, ZFC3H1, HOXC11, DRAM1, OAS3, OS9, CFAP73, B4GALNT1, TESPA1, KRT86, ZNF641, TRHDE, OR10AD1, GPD1, ARHGEF25, HNRNPA1, SDS, ATP5MC2, DTX1, RPH3A, NR4A1, NELL2, ANP32D, ASB8, SLC48A1, OR10A7, MVK, NFYB, KCNMB4, ASCL1, TMTC3, HIP1R, COPZ1, METTL25, ZCCHC8, DEPDC4, FAABTP, COL2A1, MBD6, SPATS2, CDK2AP1, CCDC62, KRT71, CTDSP2, NUAK1, PTGES3, HECTD4, CERS5, IL23A, SLC8B1, ALKBH2, SETD1B, AMHR2, MCRS1, RBMS2, PTPRB, MGAT4C, UBC, BAZ2A, TDG, PCBP2, DIP2B, USP44, NXPH4, ACVRL1, AMIGO2, ARPC3, HCAR1, PXMP2, SYT10, CCDC63, CELA1, PTPN11, SP7, ATF1, USP15, SYT1, FZD10, OR6C6, PAWR, ORMDL2, MYBPC1, NEUROD4, OR6C4, GDF11, MYL2, BIN2, RITA1, NABP2, EEA1, ANKS1B, DUSP6, NOC4L, SPRYD4, FAM186A, SCYL2, CEP290, TCHP, VPS37B, GLI1, GIT2, IRAK4, KMT5A, PIP4K2C, LHX5, TSPAN19, HSP90B1, EP400, DHH, RILPL1, LACRT, ZNF10, SPPL3, ZNF385A, TMEM117, PRPH, RAB3IP, GLIPR1L1, ISCU, CRY1, FBXO21, RIMBP2, MTRFR, CCDC59, MORN3, BLTP3B, POLE, DTX3, OGFOD2, ARL6IP4, WASHC3, YEATS4, SLC38A2, MTERF2, WSB2, TNS2, PPTC7, MMAB, UBE2N, MLEC, MAP3K12, CPNE8, KRT75, OAS2, AMDHD1, INHBC, CCT2, CHPT1, ZNF26, WNT1, ABCB9, CDK4, PPP1R12A, VDR, OAS1, IRAK3, RAN, PLA2G1B, RDH5, TBC1D15, ESYT1, TMEM116, TRIAP1, B3GNT4, ANKLE2, IL31, CKAP4, SPRYD3, ATXN2, SELPLG, STX2, COQ5, SUOX, DNAJC22, LRRC10, NCOR2, OR6C1, HOXC9, CNOT2, P2RX2, SYCP3, CCDC92, RILPL2, ZNF664, TPCN1, ACSS3, TROAP, TSFM, RASSF9, TCP11L2, POLR3B, LRRK2, OR6C65, TUBA1A, MYO1A, LRP1, PRPF40B, CCDC38, LEMD3, TAMALIN, KRT4, ALDH1L2, AQP6, TCTN2, DPY19L2, DDN, RFX4, UTP20, ACVR1B, SOAT2, RAPGEF3, NR2C1, LALBA, DENR, KRT74, PPFIA2, GRIP1, PCED1B, FGD6, FIGNL2, SLC16A7, CPSF6, EIF4B, RXYLT1, NUP37, TMEM119, GTF2H3, ZNF740, STAT2, WSCD2, FAM186B, FBXW8, SLC2A13, GPR84, E2F7, PAH, NACA, MPHOSPH9, ASIC1, SOCS2, KANSL2, TBC1D30, MYL6, SRSF9, COX14, REDIC1, PGAM5, BTG1, PDE1B, KCNC2, SARNP, DCTN2, TMEM132B, HRK, HOXC5, PFDN5, C12orf76, DNAJC14, AACS, TRPV4, NAB2, MYL6B, VSIG10, DNAH10, ARID2, DYNLL1, ACACB, PMCH, RAB5B, ALG10B, OR6C74, MMP19, PRKAB1, PFKM, RPAP3, AGAP2, LETMD1, EPYC, SFSWAP, KCNH3, MUCL1, SCAF11, GOLGA3, TUBA1B, MDM2, KRT83, KRR1, HOXC10, HOXC8, DAO, PUS1, KRT76, SLC38A1, HOXC6, ATG101, KITLG, GLT1D1, STAT6, ATP2A2, PARPBP, TRAFD1, RSRC2, STAB2, NUDT4, HELB, ARHGAP9, HCAR2, GALNT9, R3HDM2, KICS2, TMPRSS12, GARIN6, APAF1, NEDD1, DRC10, IFNG, LRRIQ1, FRS2, TAC3, TXNRD1, C12orf42, OR10P1, IFT81, PDZRN4, WASHC4, SLC11A2, SDSL, SLC6A15, ZNF84, MON2, OR9K2, MYG1, NOS1, LRRC43, TMCC3, GLTP, PPP1R1A, RHOF

Column: 41467_2021_22478_MOESM11_ESM.xlsx-Del_Asian-TCGA-Unnamed_23
Caption: by DNA copy-number alterations at focal level were the amplifications of ERBB2 (17q17q12), WHSC1L1 (**8**)  Supplementary Data 8
Genes (59): BMP6, ERVFRD-1, FOXF2, NQO2, CAGE1, TUBB2B, TFAP2A, RIPK1, MAK, SERPINB1, PPP1R3G, FAM50B, FARS2, SYCP2L, MYLK4, ECI2, EXOC2, TMEM170B, SERPINB9, SMIM13, RREB1, EEF1E1, WRNIP1, PXDC1, LYRM4, GMDS, GCM2, C6orf52, LY86, FAM217A, NRN1, BLOC1S5, IRF4, PAK1IP1, TMEM14B, ELOVL2, FOXQ1, BPHL, SERPINB6, SNRNP48, TMEM14C, CDYL, PRP4K, SLC22A23, PSMG4, TXNDC5, F13A1, SSR1, HUS1B, ADTRP, GCNT2, RPP40, TUBB2A, DUSP22, DSP, SLC35B3, RIOK1, FOXC1, NEDD9

Column: 41467_2021_22478_MOESM11_ESM.xlsx-Del_Asian-TCGA-Unnamed_24
Caption: by DNA copy-number alterations at focal level were the amplifications of ERBB2 (17q17q12), WHSC1L1 (**8**)  Supplementary Data 8
Genes (412): TBP, UBE3D, VIP, SIM1, ARMC2, HBS1L, BCLAF1, RTN4IP1, GINM1, PPIL6, RWDD2A, CITED2, LTV1, CYB5R4, SYNCRIP, SESN1, TFB1M, LYRM2, ACAT2, GOPC, SOBP, FAM184A, MTFR2, SNX9, RWDD1, PHIP, COL9A1, DYNLT1, WTAP, PREP, SGK1, SNX3, C6orf118, KIAA0408, PHF10, CCR6, PDE10A, TAAR8, NUP43, COL10A1, DDO, OSTM1, NUS1, SYNJ2, PM20D2, CDC40, ULBP1, GJA1, THBS2, MTO1, MAS1, ADGRG6, MRPL18, FYN, RPF2, ADGB, RSPH3, B3GAT2, COX7A2, PKIB, ANKRD6, TPBG, MAP3K4, ORC3, KHDC3L, SENP6, POU3F2, AGPAT4, IBTK, GPR63, HEY2, FOXO3, NDUFAF4, VTA1, GABRR2, ARG1, GPRC6A, ZC3H12D, ASCC3, ECHDC1, STX11, FBXO5, FRMD1, CASP8AP2, IL22RA2, SMIM8, OLIG3, PCMT1, MCM9, NMBR, RSPO3, TRAF3IP2, AHI1, SOD2, PERP, TAGAP, NOX3, MAP7, PPIL4, TAAR1, PRR18, SASH1, KIF25, C6orf58, AKIRIN2, ZBTB2, QRSL1, KIAA1586, BCKDHB, UNC93A, CEP85L, UBE2J1, ASF1A, ENPP3, TXLNB, MAP3K5, TNFAIP3, FAM135A, TRAPPC3L, PHACTR2, RNASET2, SYTL3, PACRG, MPC1, PDSS2, RGS17, GRIK2, TAAR9, SHPRH, ROS1, ZC2HC1B, SEC63, SAMD5, ARID1B, DYNLT2, DLL1, MTRF1L, ALDH8A1, IGF2R, ZBTB24, MCHR2, CNR1, DCPH1, AKAP12, LCA5, AK9, SMPD2, CCNC, AMD1, ULBP3, MED23, ENPP1, CLDN20, FILIP1, TAAR5, FIG4, EPHA7, KHDRBS2, SH3BGRL2, HINT3, ABRACL, ESR1, AFG1L, MYB, RAET1E, KCNQ5, KHDC1L, CALHM5, ZNF292, SLC22A1, SLC18B1, NR2E1, OPRM1, TMEM200A, LMBRD1, CGA, TRDN, CEP57L1, L3MBTL3, MYCT1, TMEM244, AIG1, PNRC1, HEBP2, MAP3K7, EYS, BEND3, COL12A1, LAMA2, GPR31, NT5E, ATG5, UTRN, AKAP7, QKI, C6orf163, AFDN, SAMD3, NCOA7, MMS22L, COQ3, HS3ST5, TSPYL4, PGM3, TIAM2, PHF3, PLEKHG1, SLC17A5, LGSN, CCN6, SLC2A12, TMEM181, RIPPLY2, ZNF451, SMPDL3A, NKAIN2, PBOV1, FABP7, SRSF12, MTHFD1L, GRM1, MICAL1, FHL5, RSPH4A, DCBLD1, LATS1, DDX43, PNISR, RNF146, SLC35D3, PTPRK, BEND6, CALHM6, EPB41L2, RAB23, TBXT, MTRES1, FUCA2, PLAGL1, TCP1, TENT5A, SF3B5, UST, USP45, BAG2, FAM120B, OGFRL1, HECA, FRK, CEP43, SFT2D1, PNLDC1, PLN, ERMARD, PRSS35, ME1, CDK19, TBC1D32, MDN1, GPR6, PLG, SLC60A2, LIN28B, VNN1, THEMIS, DPPA5, TUBE1, PTP4A1, STX7, TTLL2, TBX18, FBXL4, CGAS, CEP162, TRMT11, PSMB1, CLVS2, GABRR1, FAM162B, MANEA, REPS1, SNAP91, SLC35A1, CDC50A, KPNA5, ADGRB3, IL20RA, LRP11, HTR1B, RNF217, FAM229B, ARFGEF3, MARCKS, PPP1R14C, NT5DC1, HSF2, RFPL4B, SDHAF4, WASF1, IRAK1BP1, OR2A4, RFX6, NHSL1, METTL24, ELOVL4, ZUP1, POPDC1, KLHL32, DOP1A, EYA4, IMPG1, TSPYL1, COL19A1, RAET1G, TCF21, TBPL1, SYNE1, PRDM1, ZDHHC14, GTF2H5, TTK, DACT2, EPM2A, CTAGE9, ARHGAP18, TULP4, CD164, LAMA4, LPA, SPACA1, CALHM4, SLC16A10, FNDC1, OOEP, RAB32, ADAT2, CCN2, MTCL3, GTF3C6, PDE7B, C6orf120, SMAP1, SCAF8, SCML4, KHDC1, TAB2, ECT2L, TMEM242, CD109, VNN2, DST, IYD, HTR1E, BACH2, GJA10, CFAP206, DSE, RIMS1, RARS2, HIVEP2, PEX3, REV3L, RNGTT, PEX7, CCDC28A, SUMO4, SLC35F1, SMOC2, ULBP2, EZR, WDR27, TPD52L1, VGLL2, GJB7, EEF1A1, CCDC170, SERAC1, HDAC2, SLC22A2, RPS6KA2, RAET1L, HACE1, MOXD1, IFNGR1, CNKSR3, MRAP2, MAN1A1, IPCEF1, FBXO30, TAAR6, HDDC2, TAAR2, SLC22A16, KATNA1, HMGN3, FUT9, PDCD2, SNX14, RRAGD, PRIM2, FAXC, PRDM13, MYO6, PRKN, RPS12, STXBP5, SLC22A3, UFL1, POPDC3, SERINC1, CENPW, RMND1

Column: 41467_2021_22478_MOESM11_ESM.xlsx-Del_Asian-TCGA-Unnamed_25
Caption: by DNA copy-number alterations at focal level were the amplifications of ERBB2 (17q17q12), WHSC1L1 (**8**)  Supplementary Data 8
Genes (316): GLRB, TMEM131L, ANK2, GLRA3, TRMT10A, ANAPC10, LARP7, PCDH10, H2AZ1, FNIP2, PPP3CA, BBS7, NAP1L5, PLA2G12A, NAF1, SH3D19, CASP6, SPATA4, ASIC5, NOAZFP, NFKB1, COL25A1, METTL14, QRFPR, CCDC110, GSTCD, CPE, FHDC1, RNF175, ADH1A, POU4F2, MANBA, SLC10A7, LARP1B, NDST4, TMEM144, GK3, SORBS2, SYNPO2, DDIT4L, USP53, SNCA, FAM149A, AADAT, GAR1, SMARCAD1, UBE2D3, GUCY1A1, FGG, TRPC3, DCTD, SNX25, DDX60L, NUDT6, SLC7A11, PLRG1, ZFP42, RAPGEF2, SMIM43, DCLK2, TRAM1L1, ZGRF1, PPM1K, TMEM192, RPL34, EMCN, EDNRA, HPGD, ADH1C, CDKN2AIP, CENPE, NPY1R, GALNTL6, PLK4, ALPK1, PAPSS1, ARFIP1, CISD2, F11, HAND2, TRIM2, PGRMC2, ZNF827, MSMO1, ADAD1, ABCE1, UNC5C, FBXW7, GRID2, USP38, SPMIP2, HHIP, ENPEP, SMAD1, RNF150, MAB21L2, C4orf33, DAPP1, CLCN3, ANKRD37, PITX2, TBC1D9, GASK1B, ADH5, EGF, HPGDS, BLTP1, IL2, FAM13A, FAT4, UGT8, LEF1, TKTL2, FRG1, IRF2, C4orf46, GAB1, RRH, VEGFC, ANKRD50, CLGN, TRIM60, FHIP1A, SMARCA5, ELOVL6, SPRY1, PIGY, PPA2, TDO2, CCSER1, ARHGAP10, LRP2BP, ADH1B, MFAP3L, GPRIN3, MAP9, GATB, CFI, RBM46, TRAPPC11, MARCHF1, JADE1, HADH, KLHL2, IL15, SLC9B1, STPG2, MCUB, SEC24B, PALLD, OTUD4, SETD7, TBCK, BBS12, HERC6, ABHD18, ETFDH, TMEM154, MMAA, SLC25A31, AGA, UCP1, ETNPPL, GPM6A, BMPR1B, WWC2, DDX60, DUX4, C4orf17, INTS12, FAM241A, NR3C2, RAP1GDS1, BANK1, CFAP96, INTU, LRBA, CFAP97, SCLT1, HSPA4L, KLKB1, LRIT3, TET2, ARLN, ACSL1, SLC25A4, ADAM29, MAML3, BDH2, HMGB2, LSM6, CYP4V2, GUCY1B1, MFSD8, NDST3, CLDN24, PDHA2, C4orf51, NAA15, ARSJ, HELT, HERC3, SEC24D, TLR2, PDLIM3, ELF2, PRDM5, CXXC4, TIFA, SPCS3, FRG2, PDGFC, TLR3, METAP1, ASB5, SGMS2, HERC5, TIGD4, ATOH1, TLL1, NDUFC1, IL21, TNIP3, SH3RF1, DCHS2, AP1AR, CTSO, FGA, GYPE, FGB, MYOZ2, DKK2, PRSS12, SPOCK3, LRAT, STOX2, MMRN1, RXFP1, RPS3A, ARHGEF38, MAD2L1, TACR3, ADH7, RWDD4, NEUROG2, CLDN22, EIF4E, LAMTOR3, SLC9B2, NEIL3, TRIM61, AFG2A, TRIML2, NPNT, ANXA5, FSTL5, FABP2, FAT1, PRSS48, FREM3, CCNA2, TSPAN5, ENPP6, SCOC, AIMP1, NPY5R, DNAJB14, FGF2, GYPA, HPF1, SCRG1, GYPB, NEK1, CYP2U1, FBXO8, EXOSC9, NPY2R, PABPC4L, NOCT, MGARP, INPP4B, SAP30, UFSP2, CENPU, PDLIM5, GRIA2, ADH6, OSTC, WDR17, RAB33B, PPID, SFRP2, MTNR1A, ELMOD2, TIGD2, SLC39A8, CEP44, TTC29, CAMK2D, NDNF, PRIMPOL, TMEM184C, GALNT7, TMA16, CASP3, PRMT9, PDE5A, TRIML1, ING2, ANXA10, ADH4, MGST2, MND1, PCDH18, CBR4, MTTP

Column: 41467_2021_22478_MOESM11_ESM.xlsx-Del_Asian-TCGA-Unnamed_26
Caption: by DNA copy-number alterations at focal level were the amplifications of ERBB2 (17q17q12), WHSC1L1 (**8**)  Supplementary Data 8
Genes (95): NCAM2, IFNAR1, APP, CCT8, MIS18A, HUNK, KRTAP19-3, KRTAP6-1, KRTAP7-1, CLDN17, KRTAP21-1, URB1, ADAMTS5, GRIK1, ITSN1, KRTAP19-8, KRTAP21-2, CHODL, KRTAP19-2, CLDN8, BAGE, CYYR1, KRTAP20-3, DNAJC28, RWDD2B, GART, KRTAP15-1, KRTAP8-1, IL10RB, KRTAP23-1, DONSON, CXADR, KRTAP19-6, KRTAP13-4, KRTAP27-1, KRTAP22-2, IFNAR2, SYNJ1, MRAP, KRTAP19-1, USP16, MAP3K7CL, OLIG1, IFNGR2, CRYZL1, BAGE5, EVA1C, KRTAP13-3, KRTAP20-2, KRTAP20-4, HEMK2, KRTAP19-5, BACH1, TMEM50B, BAGE4, KRTAP26-1, KRTAP13-1, NRIP1, SAMSN1, TPTE, MRPL39, KRTAP25-1, KRTAP19-4, LIPI, SOD1, C21orf91, JAM2, EPCIP, ATP5PF, PAXBP1, TMPRSS15, HSPA13, SON, BTG3, USP25, POTED, KRTAP6-3, KRTAP22-1, KRTAP19-7, ADAMTS1, CFAP298, TIAM1, BAGE3, KRTAP13-2, LTN1, KRTAP6-2, KRTAP11-1, GABPA, TCP10L, KRTAP21-3, OLIG2, KRTAP24-1, RBM11, SCAF4, KRTAP20-1

Column: 41467_2021_22478_MOESM11_ESM.xlsx-Del_Asian-TCGA-Unnamed_27
Caption: by DNA copy-number alterations at focal level were the amplifications of ERBB2 (17q17q12), WHSC1L1 (**8**)  Supplementary Data 8
Genes (502): HELLS, SRGN, ZFAND4, MMS19, PLA2G12B, POLR3A, ARHGAP21, SEMA4G, PRXL2A, SGPL1, TRIM8, PCGF5, DYDC1, TACR2, DNAJC9, MICU1, DRGX, C10orf67, BLOC1S2, ODAD2, CDHR1, KIF11, MYOZ1, ANAPC16, SPAG6, CH25H, ARHGAP22, LYZL1, PPP3CB, RASSF4, HNRNPH3, BLNK, AIFM2, AS3MT, NFKB2, ZNF33B, LGI1, ZNF485, NKX2-3, CCSER2, BBIP1, DCLRE1A, NRG3, LBX1, ABI1, ANXA11, RGR, SLC16A12, LIPK, LDB3, UBTD1, FAM149B1, NEURL1, STN1, APBB1IP, DUSP5, SHOC2, RBP3, SLC16A9, NEUROG3, CSTF2T, PTPN20, PIK3AP1, SUPV3L1, EIF5AL1, EIF4EBP2, LRIT2, POFUT4, TET1, NDUFB8, ATOH7, MARCHF5, CFAP70, ACSM6, PPA1, DDIT4, ADD3, ZDHHC6, KLLN, ADRA2A, WASHC2C, PDLIM1, BTAF1, TLL2, ANKRD1, EBLN1, GOT1, TMEM26, MLLT10, RAB18, RBM20, PTEN, CYP17A1, CYP26C1, NDST2, RET, ENTPD1, BMS1, DYDC2, SUFU, IFIT1, HPS1, HERC4, FAM241B, LZTS2, IFIT5, PLAU, TCTN3, LRRTM3, CYP2C19, DEPP1, RBP4, ECD, PLAC9, ZDHHC16, ASCC1, CISD1, CAMK2G, SPMIP5, AGAP4, TSPAN15, SFRP5, YME1L1, ZMIZ1, ZNF37A, ATAD1, FAM25A, HECTD2, TAF5, TM9SF3, BMI1, DKK1, NPM3, HK1, FXYD4, FRMPD2, ZNF365, NODAL, DDX21, PAPSS2, HKDC1, ZWINT, ACBD5, ENKUR, CTNNA3, HPSE2, NRBF2, SORBS1, PBLD, CALHM1, CABCOCO1, COL17A1, ACTA2, MPP7, GFRA1, TSPAN14, ZFYVE27, BTRC, PPRC1, HHEX, COX15, CHUK, CCDC6, ZNF438, LYZL2, TECTB, ZSWIM8, CYP2C9, PALD1, PARG, PDCD11, VCL, GPAM, COMTD1, GPR15LG, SLC25A16, AVPI1, AGAP5, TYSND1, ALOX5, TLX1, GPRIN2, CXCL12, VWA2, FAM13C, BICC1, TBATA, ANKRD22, GJD4, PTF1A, RPP30, AFAP1L2, KCNMA1, HNRNPF, VPS26A, RUFY2, CYP2C8, MKX, SLC18A3, SFTPD, TDRD1, SFXN2, VDAC2, CASP7, FHIP2A, ZNF488, PSD, MYOF, CYP26A1, MXI1, VTI1A, NHLRC2, PNLIPRP1, TNKS2, CCDC172, TFAM, BORCS7, FAM25G, HIF1AN, LCOR, PIP4K2A, SCD, C10orf71, LRIT1, EPC1, NOLC1, KIF5B, AGAP9, SPOCK2, MAPK8, THNSL1, DLG5, MCU, PGAM1, IFIT2, LIPM, RTKN2, PTCHD3, MRPS16, CEP55, KCNIP2, OGA, PCBD1, CFAP58, MACROH2A2, LIPJ, PSAP, RNLS, PARD3, TBC1D12, PPP1R3C, NCOA4, MTPAP, WNT8B, ASAH2, SFTPA2, ZNF32, PITX3, CCNJ, LRRC18, SH2D4B, GSTO2, BMPR1A, ANKRD26, PKD2L1, EGR2, MSRB2, PGBD3, ZNF239, POLL, ERLIN1, DNAJC12, MYPN, ZNF25, CYP2C18, CNNM2, LIPF, CCDC7, SGMS1, CCDC186, KAT6B, AP3M1, RRP12, UNC5B, LRRC20, CALHM2, ZNF248, SAR1A, WBP1L, SAMD8, ITGB1, ACTR1A, ACSL5, ATRNL1, IPMK, ABLIM1, FBXW4, HOGA1, GRID1, ANTXRL, FAS, PANK1, TMEM273, CCNY, CSGALNACT2, CALHM3, ARMH3, WAPL, GDF2, ATP5MK, ELOVL3, DNMBP, ANXA7, EXOSC1, NT5C2, GSTO1, GDF10, NUDT13, PNLIP, CNNM1, SFTPA1, ARID5B, PRTFDC1, FBXL15, ZNF487, PYROXD2, FRAT1, ASAH2B, SORCS3, SFXN3, CHAT, MSS51, COMMD3, GHITM, PPIF, LRMDA, IDE, R3HCC1L, ADAMTS14, BAMBI, SYNPO2L, ANKRD2, MAT1A, MBL2, GAD2, CC2D2B, TMEM72, ARL3, FRA10AC1, SYT15, WASHC2A, VSIR, COL13A1, USP54, LIPN, DUSP29, CUTC, ANXA8, SLC25A28, ERCC6, WAC, TIMM23, VSTM4, CUEDC2, UBE2D1, ADRB1, SVIL, COMMD3-BMI1, PDE6C, OPALIN, SLF2, PCDH15, PDZD7, DPCD, C10orf95, SLC68A1, AGAP6, ZEB1, SIRT1, ABCC2, PLEKHS1, KIAA1217, MAP3K8, SHLD2, MINPP1, FGFBP3, ANKRD30A, KIFBP, OGDHL, CREM, ENTPD7, CHCHD1, DNAJC1, ITPRIP, MARVELD1, PHYHIPL, MORN4, MRPL43, TRUB1, NRP1, SFR1, C10orf53, DNAJB12, OIT3, NUTM2D, HTR7, CFAP43, ZNF22, KAZALD1, FFAR4, FAM170B, STOX1, GPR158, GOLGA7B, LOXL4, MARCHF8, CPEB3, JCAD, SLC29A3, SLC35G1, HABP2, SMC3, INA, ARHGAP12, CPN1, IFIT3, CDH23, PRKG1, P4HA1, ANK3, C10orf105, ANXA8L1, ZNF518A, PDCD4, SEC31B, A1CF, LIPA, ZNF503, SMNDC1, FGF8, ADK, SEC24C, OPN4, SNCG, PDSS1, GLUD1, DNTT, ZCCHC24, SLIT1, TCF7L2, JMJD1C, PNLIPRP3, SLK, SORCS1, PLCE1, PCGF6, ADO, ARHGAP19, NOC3L, MYO3A, STAMBPL1, ZNF33A, XPNPEP1, FAM25C, CHST3, KIF20B, PNLIPRP2, CCAR1, NRAP, PAX2, DDX50, RASGEF1A, WDFY4, PI4K2A, HPS6, FZD8, REEP3, OR13A1, MMRN2, MASTL, RHOBTB1, FRAT2, CDK1, ADIRF, ALDH18A1, MSMB, NUTM2A, RPS24, CRTAC1, LDB1, IFIT1B, NPFFR1, ARMC3, CWF19L1, DNA2, C10orf62, CUL2, OTUD1, EXOC6, PRF1, GBF1, SH3PXD2A

Column: 41467_2021_22478_MOESM11_ESM.xlsx-Del_Asian-TCGA-Unnamed_28
Caption: by DNA copy-number alterations at focal level were the amplifications of ERBB2 (17q17q12), WHSC1L1 (**8**)  Supplementary Data 8
Genes (249): AGT, DNAH14, AHCTF1, H3-4, NUP133, OR2M2, CHRM3, TMEM63A, WDR64, ZNF496, ZNF670, KCTD3, CCDC185, MIXL1, ACBD3, TGFB2, NLRP3, RBM34, SLC30A10, NVL, TSNAX, FH, TRIM67, FAM177B, OR2T4, BPNT1, USH2A, UTP25, MTARC2, HNRNPU, MAP1LC3C, OR2M4, IRF2BP2, MTARC1, HHIPL2, SMYD3, H2AC25, PPP2R5A, DRC8, TRAF3IP3, IARS2, CAMK1G, SDCCAG8, COX20, SRP9, CAPN9, GNPAT, HHAT, RPS6KC1, OR2T12, WNT3A, H2BC26, GNG4, SMYD2, ARV1, CATSPERE, FSAF1, TTC13, GGPS1, TAF5L, OBSCN, C1orf115, FBXO28, PGBD2, H3-3A, DUSP10, SPATA17, OR2G6, EGLN1, SPRTN, CAPN2, OR11L1, OPN3, SIPA1L2, EPHX1, MARK1, RD3, ADSS2, OR2T8, OR2L13, OR6F1, ENAH, DISP1, ATF3, TFB2M, OR2T35, CAPN8, SPATA45, OR2T6, RCOR3, ANGEL2, PLD5, ERO1B, SNAP47, TOMM20, JMJD4, FLVCR1, OR2T2, OR2L2, ZNF678, PYCR2, HEATR1, TRIM11, GPR137B, IBA57, ESRRG, KCNK2, NID1, OR2M3, IRF6, GCSAML, C1orf198, OR2G3, OR2M5, CNIH4, LGALS8, KCNH1, OR2T5, ABCB10, OR1C1, RHOU, PLXNA2, TRIM17, OR2L3, ZBTB18, INTS7, KMO, PCNX2, ZNF672, OR2T33, WDR26, OR2T29, OR2B11, GREM2, ARID4B, TLR5, CNIH3, LEFTY2, HLX, SDE2, ZNF669, OR2W3, LYPLAL1, TRAF5, WNT9A, LEFTY1, PSEN2, GALNT2, AKT3, PROX1, TATDN3, MIA3, TAF1A, GUK1, EPRS1, URB2, CD34, RRP15, CDC42BPA, EDARADD, MAP10, HSD11B1, BROX, GARIN4, OR14C36, SH3BP5L, OR2T27, OR2T11, SCCPDH, CHML, LBR, OR2C3, OR2T3, COA6, SYT14, ACTN2, OR14I1, TP53BP2, TARBP1, ZNF124, PACC1, OR13G1, LPGAT1, LAMB3, AIDA, RAB4A, RAB3GAP2, OR2G2, FAM89A, RGS7, SPMIP3, DISC1, NTPCR, EXOC8, VASH2, MRPL55, EXO1, RNF187, CENPF, KIF26B, B3GALNT2, OR14A16, NSL1, LIN9, TRIM58, PARP1, LYST, CNST, ACTA1, OR2T1, ZP4, MTR, OR2L8, STUM, PTPN14, DEGS1, DTL, COG2, OR2AK2, GPATCH2, NEK2, PRSS38, G0S2, SLC35F3, OR2T10, GJC2, KCNK1, TBCE, PGBD5, DESI2, OR2T34, ITPKB, CEP170, CCSAP, BATF3, FMN2, ARF1, OR2M7, COQ8A, NENF, SUSD4, SERTAD4, C1orf74, ZNF695, RYR2, VN1R5, C1orf35, SLC30A1, ZNF692

Column: 41467_2021_22478_MOESM11_ESM.xlsx-Del_Asian-TCGA-Unnamed_29
Caption: by DNA copy-number alterations at focal level were the amplifications of ERBB2 (17q17q12), WHSC1L1 (**8**)  Supplementary Data 8
Genes (455): SORT1, SPRR3, JTB, EEIG2, TUFT1, PRPF38B, AMY2A, CRNN, ADGRL4, TSHB, ANP32E, SLC22A15, RPTN, SPRR1B, GBP2, S100A7, RABGGTB, LCE3A, NHLH2, GPHRB, HENMT1, MRPL9, CD2, RBM8A, RWDD3, SPRR2B, PPIAL4D, ZNHIT6, S100A3, CDC42SE1, AMY2B, MCOLN2, CIMAP3, S100A7A, WDR3, DNTTIP2, GOLPH3L, KCNC4, H2AC21, OVGP1, SIKE1, PDZK1, H2AC18, SPRR2E, CYB561D1, S100A8, HORMAD1, CLCA1, TARS2, CAPZA1, CLCA4, GLMN, CD53, IFI44L, RAP1A, RPL5, CTSK, RPAP2, GSTM3, MTF2, GBP4, MSH4, CD160, PLEKHO1, PTGFRN, S100A4, SYDE2, AMY1B, SNX7, LIX1L, CHTOP, CRCT1, NUDT17, S100A6, SLC39A1, PHTF1, CCDC18, CELF3, DENND4B, SPRR2D, GBP5, MYBPHL, UBL4B, TMEM167B, GABPB2, CD58, TAFA3, C1orf52, SLC71A1, ODF2L, GJA8, GTF2B, C1orf146, HAX1, SAMD13, SLC16A4, GSTM4, STXBP3, POLR3GL, ATP1A1, DDX20, TLCD4, EVI5, SH3GLB1, S100A2, H2AC20, GBP6, CTTNBP2NL, LCE1F, H3C14, PPIAL4F, SETDB1, TRIM45, HFM1, CHIA, MAB21L3, HSD3B2, PROK1, LCE2C, GSTM5, STRIP1, ZNF697, MAGI3, CSDE1, PPIAL4C, IFI44, TRMT13, REG4, ERICH3, RBMXL1, SNAPIN, TSPAN2, RFX5, PSRC1, DRAM2, PSMB4, CREB3L4, PIP5K1A, AGL, NBPF9, H2BC21, SPRR4, LRRC8C, PRUNE1, DR1, NBPF11, NBPF15, DNAI3, GCLM, NGF, AMPD2, SLC6A17, PRKACB, ARHGAP29, NEXN, LRRC8D, ALG14, DIPK1A, PRPF3, ASB17, RNF115, LTAP1, GDAP2, PIGK, LRIG2, SYPL2, NPR1, VPS72, ANKRD34A, LCE2A, WARS2, ILF2, LELP1, SLC25A24, CELSR2, LYSMD1, ANKRD35, H3C13, CGN, ST7L, NUP210L, PTGFR, SLC44A3, PPIAL4G, SSX2IP, SEMA6C, PTBP2, S100A10, SPRR2A, SPAG17, SPRR2G, BRDT, PSMA5, LINGO4, CASQ2, PLPPR5, IVL, ABCD3, ABCA4, RUMY4, RSBN1, OAZ3, ACADM, LCE3B, BTBD8, VTCN1, OLFML3, GJA5, PRR9, MLLT11, OLFM3, TRIM33, LCE6A, POLR3C, HJV, ADORA3, TGFBR3, AMY1C, GPR61, HRNR, AK5, TENT5C, KCNA10, GBP7, EXTL2, WDR77, SLC16A1, HSD3B1, UBAP2L, MAN1A2, TTLL7, PRMT6, CHD1L, AKNAD1, C2CD4D, TBX15, PEX11B, ARNT, MIGA1, C1orf162, RPRD2, BOLA1, CEPT1, ZNF644, ELAPOR1, HMGCS2, BCL9, DCLRE1B, TIPE2, MRPS21, SNX27, CDC14A, VCAM1, VANGL1, NBPF6, CRTC2, WDR47, AHCYL1, RTCA, DDAH1, LCE3C, PRKAB2, LRIF1, CFAP276, CIART, PIAS3, DNAJB4, KPLCE, PKN2, CFAP141, IGSF3, S100A5, FUBP1, S100A11, NOTCH2, GATAD2B, LHX8, PTPN22, FMO5, S1PR1, TNNI3K, INTS3, MOV10, ADAM30, NBPF10, EPHX4, CA14, CHI3L2, SF3B4, ST6GALNAC3, FNBP1L, TMOD4, LMO4, H4C14, ZNF687, AMPD1, LCE3E, TMED5, RHOC, MCOLN3, CLCA2, PI4KB, VPS45, BARHL2, LCE1D, AP4B1, KYAT3, GNAT2, SPRR2F, PHGDH, HIPK1, PPIAL4E, H2AC19, LRRC39, RAB13, GPHRA, GBP3, CDC7, KCND3, CTBS, SRGAP2B, TPM3, H3C15, RORC, CCN1, H4C15, TLCD4-RWDD3, CERS2, RPS27, FRRS1, TCHHL1, COL11A1, APH1A, KCNA3, CTSS, GSTM2, BNIPL, ANXA9, SV2A, SASS6, VAV3, S100A16, HAO2, OTUD7B, AMY1A, BCL10, H2BC18, LCE3D, BCL2L15, BCAS2, SPRR1A, SLC27A3, NBPF14, TCHH, LCE1A, CLCC1, DPH5, KCNA2, LCE5A, DNASE2B, RIIAD1, HS2ST1, ST6GALNAC5, S100A9, MTMR11, RUMY2, ENSA, SMCP, RBM15, ACP6, PPIAL4A, C1orf54, LCE2D, SELENBP1, S100A14, MINDY1, F3, SLC44A5, INKA2, ATXN7L2, LCE1B, ITGA10, TDRKH, GNG5, MCL1, GPR88, TXNIP, PDE4DIP, TAF13, THEM4, PLPPR4, PPM1J, RNPC3, LCE4A, LCE1E, LAMTOR5, ZZZ3, S100A12, FLG, THEM5, GSTM1, COL24A1, NRAS, NTNG1, ADAMTSL4, SEC22B, TNFAIP8L2-SCNM1, S100A13, LRRC8B, SYCP1, ADGRL2, GNAI3, KPRP, NBPF4, DPYD, ATP5PB, BCAR3, PGLYRP3, POGZ, PGLYRP4, SYT6, LCE1C, DENND2C, SLC35A3, GFI1, RPF1, PALMD, WNT2B, EPS8L3, ECM1, ZNF326, SCNM1, TTF2, LPAR3, GPSM2, TYW3, FLG2, SLC30A7, C1orf56, AMIGO1, CD101, CNN3, CSF1, FCGR1A, LCE2B, GBP1, FNDC7, CRYZ, ALX3, DBT, GIPC2, PSMD4, S100A1, USP33, DENND2D

Column: 41467_2021_22478_MOESM11_ESM.xlsx-Del_Asian-TCGA-Unnamed_30
Caption: by DNA copy-number alterations at focal level were the amplifications of ERBB2 (17q17q12), WHSC1L1 (**8**)  Supplementary Data 8
Genes (94): SCYL3, FMO1, RALGPS2, XPR1, TDRD5, FAM20B, ZBTB37, SLC9C2, FMO3, PRDX6, CACYBP, MROH9, CEP350, IER5, RABGAP1L, BLZF1, ANGPTL1, NME7, CD247, TOR3A, C1orf105, GPR161, MR1, MYOC, SELL, MRPS14, FIRRM, TEX35, RASAL2, FMO2, TNFSF18, ASTN1, SLC19A2, RC3H1, RCSD1, TOR1AIP1, PRRX1, KIAA0040, METTL13, SFT2D2, FMO4, SOAT1, ZNF648, FAM163A, GPR52, QSOX1, SEC16B, ACBD6, TOR1AIP2, KIFAP3, F5, DNM3, SUCO, AXDND1, CACNA1E, XCL2, MPZL1, DARS2, XCL1, STX6, SELE, PIGC, PRRC2C, TIPRL, ATP1B1, GLUL, NPHS2, VAMP4, TNFSF4, CREG1, TNN, COP1, FASLG, DCAF6, PAPPA2, KLHL20, TNR, ANKRD45, ADCY10, CENPL, GORAB, SELP, ABL2, NTMT2, METTL18, TBX19, LHX4, MPC2, SERPINC1, POU2F1, BRINP2, KIAA1614, DPT, CCDC181

Column: 41467_2021_22478_MOESM11_ESM.xlsx-Amp_Caucasian-TCGA-Unnamed_3
Caption: by DNA copy-number alterations at focal level were the amplifications of ERBB2 (17q17q12), WHSC1L1 (**8**)  Supplementary Data 8
Genes (8): PPP1R1B, PGAP3, MIEN1, GRB7, STARD3, TCAP, PNMT, ERBB2

Column: 41467_2021_22478_MOESM11_ESM.xlsx-Amp_Caucasian-TCGA-Unnamed_7
Caption: by DNA copy-number alterations at focal level were the amplifications of ERBB2 (17q17q12), WHSC1L1 (**8**)  Supplementary Data 8
Genes (13): PTRH2, RNFT1, PPM1D, VMP1, APPBP2, BCAS3, HEATR6, TUBD1, USP32, CA4, CLTC, CHCT1, RPS6KB1

Column: 41467_2021_22478_MOESM11_ESM.xlsx-Amp_Caucasian-TCGA-Unnamed_12
Caption: by DNA copy-number alterations at focal level were the amplifications of ERBB2 (17q17q12), WHSC1L1 (**8**)  Supplementary Data 8
Genes (7): NKX6-3, AP3M2, IKBKB, ANK1, PLAT, KAT6A, GPAT4

Column: 41467_2021_22478_MOESM11_ESM.xlsx-Amp_Caucasian-TCGA-Unnamed_13
Caption: by DNA copy-number alterations at focal level were the amplifications of ERBB2 (17q17q12), WHSC1L1 (**8**)  Supplementary Data 8
Genes (77): OR2T1, SCCPDH, OR1C1, OR2B11, OPN3, VN1R5, ZNF669, OR2G6, KIF26B, PLD5, ZNF692, FH, OR2AK2, OR2T35, AHCTF1, TFB2M, ZNF672, KMO, OR2C3, DESI2, OR14I1, ZNF695, AKT3, RGS7, OR2T33, SH3BP5L, ADSS2, OR2L13, CATSPERE, TRIM58, DRC8, OR2L8, CHML, OR11L1, OR2T4, ZNF670, OR2L3, NLRP3, OR2M5, OR2G2, MAP1LC3C, OR2T8, OR13G1, HNRNPU, OR14A16, OR2T12, OR2G3, OR14C36, WDR64, SDCCAG8, SMYD3, SPMIP3, OR2T2, OR6F1, GCSAML, OR2T6, OR2T3, OR2T5, OR2M4, ZNF124, EXO1, OR2M3, CEP170, CNST, OR2W3, OR2T11, OR2T10, OR2T27, ZNF496, OR2M7, PGBD2, COX20, OR2T34, OR2T29, OR2M2, ZBTB18, OR2L2

Column: 41467_2021_22478_MOESM11_ESM.xlsx-Amp_Caucasian-TCGA-Unnamed_14
Caption: by DNA copy-number alterations at focal level were the amplifications of ERBB2 (17q17q12), WHSC1L1 (**8**)  Supplementary Data 8
Genes (16): PAK1, GDPD4, NARS2, CLNS1A, KCTD14, INTS4, KCTD21, USP35, ALG8, NDUFC2, RSF1, AQP11, AAMDC, GAB2, THRSP, NDUFC2-KCTD14

Column: 41467_2021_22478_MOESM11_ESM.xlsx-Amp_Caucasian-TCGA-Unnamed_15
Caption: by DNA copy-number alterations at focal level were the amplifications of ERBB2 (17q17q12), WHSC1L1 (**8**)  Supplementary Data 8
Genes (46): PLD1, NLGN1, SLC7A14, PEX5L, LRRIQ4, TMEM212, KCNMB3, ECT2, MECOM, TBL1XR1, SAMD7, LRRC34, RPL22L1, GNB4, TNIK, SLC2A2, LRRC31, PHC3, ACTL6A, SEC62, ZNF639, ACTRT3, CCDC39, ZMAT3, SOX2, PRKCI, SPATA16, MRPL47, KCNMB2, FXR1, FNDC3B, MYNN, GHSR, NCEH1, TNFSF10, PIK3CA, CLDN11, NAALADL2, EIF5A2, TTC14, MFN1, NDUFB5, SKIL, GPR160, USP13, DNAJC19

Column: 41467_2021_22478_MOESM11_ESM.xlsx-Amp_Caucasian-TCGA-Unnamed_16
Caption: by DNA copy-number alterations at focal level were the amplifications of ERBB2 (17q17q12), WHSC1L1 (**8**)  Supplementary Data 8
Genes (13): WT1, TCP11L1, DEPDC7, EIF3M, PRRG4, C11orf91, QSER1, CSTF3, FBXO3, HIPK3, KIAA1549L, CCDC73, CD59

Column: 41467_2021_22478_MOESM11_ESM.xlsx-Amp_Caucasian-TCGA-Unnamed_17
Caption: by DNA copy-number alterations at focal level were the amplifications of ERBB2 (17q17q12), WHSC1L1 (**8**)  Supplementary Data 8
Genes (8): NUP107, YEATS4, SLC35E3, LYZ, FRS2, MDM2, CPM, CPSF6

Column: 41467_2021_22478_MOESM11_ESM.xlsx-Amp_Caucasian-TCGA-Unnamed_19
Caption: by DNA copy-number alterations at focal level were the amplifications of ERBB2 (17q17q12), WHSC1L1 (**8**)  Supplementary Data 8
Genes (34): RAB2A, PPP1R42, MCMDC2, C8orf34, CHD7, MYBL1, RRS1, CSPP1, NKAIN3, TRIM55, MTFR1, ARFGEF1, PDE7A, CLVS1, VCPIP1, PREX2, ADHFE1, CA8, GGH, CYP7B1, YTHDF3, CRH, CPA6, C8orf44-SGK3, DNAJC5B, BHLHE22, SGK3, TTPA, TCF24, TOX, VXN, ARMC1, COPS5, ASPH
